Paper: PMC11140797
Source: Rummagene, which extracts columns of genes from supplementary tables. Genes are given as human symbols even where the study used another organism, and not in the table's order.

Column: mmc1.docx-0-Table_S1_Significant_genes_of_CKD_identified_by_PWAS; mmc1.docx-3-Table_S4_MR_results_of_CKD_by_the_IVW_and_MR-Egger_estimators
Genes (22): A4GALT, ACAP2, AGER, AIF1, APOA4, APOL3, BTN3A3, C2, C9, CLIC5, CNTN5, GMPR, GNPTG, IDH1, IDI2, INHBC, IRF3, LMAN2, MFAP4, PTPRJ, SNUPN, STAMBP

Column: mmc1.docx-1-Table_S2_Significant_genes_of_eGFR_identified_by_PWAS
Genes (81): A4GALT, ACP1, AGER, AIF1, AMPD2, ANGPTL3, APOL3, APOM, ATF6B, BDH2, BTD, BTN3A3, C11orf68, C2, C9, CA13, CA3, CAMP, CHRDL2, CNTN5, COL2A1, CTSS, CXCL10, DLK2, DNER, DPEP1, ECM1, EFEMP1, ENPP5, FCRL3, FGF7, FKBP4, FLRT3, FST, GMPR, GPT, GSS, GSTA1, GUSB, HGFAC, ID1, IDI2, IL11RA, IL1R2, INHBB, INHBC, IRF3, ITIH1, ITIH3, KL, LMAN2, LRP11, MANBA, MANEA, MAPK3, MFAP4, MIA, MICB, MST1, NADK, NCAN, NOG, NQO1, NT5C3A, PCK1, PDCD5, PLAUR, PLCG1, PLG, PLXNB2, PLXND1, POR, PRKCB, PRXL2A, PTPRJ, QSOX2, RHOC, SEMA3G, SNUPN, STAMBP, STAT3

Column: mmc1.docx-2-Table_S3_Significant_genes_of_BUN_identified_by_PWAS
Genes (18): ACP1, AKR1D1, C11orf68, CD68, CTSS, CXCL10, GBP1, ID1, IL18R1, INHBC, LMAN2, LYN, NAP1L4, P4HB, PRXL2A, RSPO3, SERPINA1, SNUPN

Column: mmc1.docx-4-Table_S5_MR_results_of_eGFR_by_the_IVW_and_MR-Egger_estimators
Genes (78): A4GALT, ACP1, AGER, AIF1, AMPD2, ANGPTL3, APOL3, APOM, ATF6B, BDH2, BTD, BTN3A3, C11orf68, C2, C9, CA13, CA3, CHRDL2, CNTN5, COL2A1, CTSS, CXCL10, DLK2, DNER, DPEP1, ECM1, EFEMP1, ENPP5, FCRL3, FGF7, FKBP4, FLRT3, GMPR, GPT, GSS, GSTA1, GUSB, HGFAC, IDI2, IL11RA, IL1R2, INHBB, INHBC, IRF3, ITIH1, ITIH3, KL, LMAN2, LRP11, MANBA, MANEA, MAPK3, MFAP4, MIA, MICB, MST1, NADK, NCAN, NOG, NQO1, NT5C3A, PCK1, PDCD5, PLAUR, PLCG1, PLG, PLXNB2, PLXND1, POR, PRKCB, PRXL2A, PTPRJ, QSOX2, RHOC, SEMA3G, SNUPN, STAMBP, STAT3

Column: mmc1.docx-5-Table_S6_MR_results_of_BUN_by_the_IVW_and_MR-Egger_estimators
Genes (17): ACP1, AKR1D1, C11orf68, CD68, CTSS, CXCL10, GBP1, IL18R1, INHBC, LMAN2, LYN, NAP1L4, P4HB, PRXL2A, RSPO3, SERPINA1, SNUPN

Column: mmc1.docx-6-Table_S7_Results_of_Bayesian_colocalization_analyses_in_CKD_eGFR_and_BUN
Genes (94): A4GALT, ACAP2, ACP1, AGER, AIF1, AKR1D1, AMPD2, ANGPTL3, APOA4, APOL3, APOM, ATF6B, BDH2, BTD, BTN3A3, C11orf68, C2, C9, CA13, CA3, CAMP, CD68, CHRDL2, CLIC5, CNTN5, COL2A1, CTSS, CXCL10, DLK2, DNER, DPEP1, ECM1, EFEMP1, ENPP5, FCRL3, FGF7, FKBP4, FLRT3, FST, GBP1, GMPR, GNPTG, GPT, GSS, GSTA1, GUSB, HGFAC, IDH1, IDI2, IL11RA, IL18R1, IL1R2, INHBB, INHBC, IRF3, ITIH1, ITIH3, KL, LMAN2, LRP11, LYN, MANBA, MANEA, MAPK3, MFAP4, MIA, MICB, MST1, NADK, NAP1L4, NCAN, NOG, NQO1, NT5C3A, P4HB, PCK1, PDCD5, PLAUR, PLCG1, PLG, PLXNB2, PLXND1, POR, PRKCB, PRXL2A, PTPRJ, QSOX2, RHOC, RSPO3, SEMA3G, SERPINA1, SNUPN, STAMBP, STAT3
